Paper: PMC7131892 (part 153 of 222)
Gene lists read by software from the paper's tables and supplementary files (Rummagene). Names were converted to human gene symbols, whatever the organism studied; row order is not kept.

Column: NIHMS1554664-supplement-Sup_DataSet_4.xlsx-GO_MS_AB-Unnamed_29
Genes (231): AAAS, ABAT, ABCB11, ACP5, ACSM5, ACTB, ADAMTS9, ADH7, AGAP2, ALG2, ALKBH5, ANKRD7, AP5M1, APCDD1, ATM, ATP6V1C2, B4GALNT4, B4GALT2, BAX, BMPR1A, BNIP3L, BRCA2, BRMS1L, C2CD3, CAPZB, CARS2, CAV3, CBFB, CCDC50, CCL11, CCNT2, CCR7, CCT2, CD300LG, CDH17, CDH20, CDK17, CDK5R1, CEACAM1, CELF5, CEMIP, CENPF, CHGA, CHMP5, CHRNB2, CLIC5, CLIP2, CNGB1, CNTLN, CPEB4, CREB1, CREB3L1, CRTC3, CRYAB, CTBP2, CTDP1, DAB2IP, DGAT2, DHX15, DHX29, DIXDC1, DLL1, DMAP1, DNMT3L, DRD4, DTX4, DYNC2I2, EDEM2, EGF, EIF5AL1, ENG, ERCC2, ERN1, ESRP2, ESRRB, FADS1, FCGR2B, FERMT1, FIS1, FKBP8, FN1, GATA5, GATA6, GGA2, GNA13, GNAO1, GRB10, GRIK2, GSK3B, GSTT2B, HAND2, HAS2, HDAC10, HDAC7, HK1, HMOX1, HSF1, HTR2A, IAPP, IFNA7, IFNGR2, IGSF9B, JAK1, KCNJ3, KCNK4, KDM8, KLF2, KRAS, LAMP1, LAMP5, LBP, LETMD1, LGMN, LNPEP, LRP6, MAP2, MAPK9, MCOLN3, ME1, MED30, MEF2C, MESP1, MFSD2A, MMACHC, MMEL1, MRPL15, MRPL49, MSH2, MT3, MYLK2, NEK2, NFATC2, NOD1, NOL3, NOS1, NPAP1, NR5A1, NRG1, NSD2, NUDT16L1, OAZ3, ORMDL3, P2RX3, PARP10, PC, PCBP4, PCM1, PEX13, PFN1, PFN2, PHGDH, PICALM, PIK3CA, PIN1, PLEK, PLEK2, PLEKHG1, POLG2, POLR2E, POU1F1, PPARG, PPIF, PPP1CB, PSEN1, PTGS2, PTPN1, PTPN22, RAB11A, RAB4A, RAC1, RAI14, RAPGEF1, RASSF2, RDH10, RFESD, RIOX2, RNF180, RNF6, RORA, RPL5, RPS6KA2, RPUSD2, RUVBL1, SART3, SCN1B, SCN2A, SEL1L, SEMA4G, SEPSECS, SHISA6, SLC1A2, SLC1A3, SLC24A4, SLC27A1, SLC4A11, SLC6A3, SLC9A3, SNRNP40, SOCS2, SOX17, SOX9, SPAG5, SRPK1, STARD7, STING1, STK38, TAB1, TBC1D30, TCF3, TGFB2, TGFBR3, TGFBRAP1, TIGAR, TM7SF2, TMEM33, TNFAIP3, TNFRSF14, TP53, TP53BP1, TP63, TRIOBP, TTBK2, TUBD1, UBAC2, VEGFA, VMP1, WAPL, WFIKKN1, YBX1, ZFP36L1, ZP3

Column: NIHMS1554664-supplement-Sup_DataSet_4.xlsx-GO_MS_AB-Unnamed_30
Genes (219): ABCC1, ACAT1, ACSM2A, ACTN2, ACTR1B, ADAM15, ADH4, AKAP8, ALKBH4, AP3B2, AP3D1, AQP4, AQP9, ARHGEF10, ARPC3, ASPM, ASTL, ATG5, ATP1A1, ATP1B1, ATP6V1B2, ATP9A, AVP, AXL, AZIN2, BAZ2A, BEND3, BMP7, BRMS1L, CALCA, CAMSAP3, CASP3, CAV1, CBLC, CDC42, CDC45, CDK5RAP2, CEACAM5, CEP120, CHAT, CHEK1, COCH, COG3, COMT, COPRS, CORO1A, CPT1C, CRP, CRY2, CXCR5, CXCR6, CYP2C8, CYP2U1, DCST1, DDX6, DHX8, DMC1, DNAH11, DNAI1, DNAJB11, DNAJB2, DOCK9, EEF1G, ELFN1, EPHA3, EPRS1, EXOC4, FGF1, FGF10, FGF17, FOXC2, FOXF1, FOXO1, FRY, FSHB, FURIN, FUT4, FXYD5, GAL3ST3, GATA3, GCKR, GGT7, GLO1, GNL3, GPER1, GRHL2, GRPEL2, GSTM5, GTSE1, H1-0, HAND1, HDAC1, HERPUD1, HES1, HIF1A, HNRNPA2B1, HOXB5, HSP90AA1, HSPA8, HTR6, HYOU1, IFNA14, IFNA2, IK, IL27, IPO5, IQSEC3, IRS2, ITCH, KCNIP2, KDM4D, KHSRP, LRP6, LSAMP, MAN1C1, MAPKAP1, MED16, MED6, MEF2C, MESP1, MIEF1, MKNK1, MRPL1, MRPL24, MRPL51, MRPS18C, MSH2, MTF2, MYH7B, NDE1, NEBL, NEUROD2, NFE2L1, NFYC, NLRP3, NOTCH3, NPHP4, NPR1, NRP1, NUP188, NUP50, PARP2, PBLD, PDXK, PDZD7, PIK3C2B, PKD2, PLAA, PLCB1, PLCL2, PLK1, POLE, POLR3G, POM121, PPARG, PPARGC1A, PPIF, PPP1R15A, PPP1R3C, PPP3CA, PRKCZ, PSEN1, PTPN1, RBPJ, RIC8B, RIPK2, RPS6, RPS6KA5, RRAGC, RUVBL2, SBNO2, SERPINF1, SESN1, SFRP1, SFRP2, SFTPC, SFTPD, SHARPIN, SIX1, SKI, SLC23A2, SLC34A1, SLC46A1, SLC47A1, SMARCB1, SNCB, SNRNP70, SNTA1, SOX30, SPHK2, SPRED1, SPRY2, SREBF1, STAG3, STEAP3, STON1-GTF2A1L, SYNJ2, TACR1, TBC1D20, TESK2, TIAM1, TIMM22, TMEM33, TNFRSF10A, TNFRSF14, TP63, TRIM6, TRPV2, TWSG1, U2AF1L4, U2AF2, UBE2B, WAPL, WFIKKN1, WFS1, WNK1, YWHAE, ZNF502, ZW10

Column: NIHMS1554664-supplement-Sup_DataSet_4.xlsx-GO_MS_AB-Unnamed_31
Genes (216): AAAS, ABCA2, ABHD12, ACACB, ACSM4, ACTB, ACTR1B, ACVR1, ADAM28, ADAMTS19, ADRA1A, AGXT, AIFM3, AKAP6, AKR1B1, ALOX15, ANAPC4, APOBEC3G, ARAP3, ARHGEF17, ASPM, ATP6V0D2, AURKA, AURKC, BAX, CACNB3, CAMK2A, CAMK2B, CCNB1, CCND2, CD207, CD46, CDC14A, CDC42, CDC6, CDH23, CDK1, CDK10, CDKN2A, CEACAM1, CHFR, CHI3L1, CLTC, CNDP2, CNOT2, CNTROB, COL1A1, CRYAB, CTNNB1, CTSA, DAPK1, DEAF1, DNAH8, DNAJC4, DPM3, DPYSL3, EBF2, EGFR, EHMT1, EIF3L, ELMOD3, ERBIN, ESRP1, EXOC6, FGFR2, FICD, FMC1, FOXH1, FRY, FXYD3, FZD5, GABRP, GATA3, GJA1, GLT8D2, GOT2, GREM1, GRHL2, GSK3B, GSTM3, HAUS2, HES1, HIF1A, HMGB1, HNRNPR, HSD3B7, HSP90AB1, HTR2A, IARS2, ICAM1, ID1, IDI1, IFNA17, IFNA21, IFNB1, IL6R, IMPG2, INTS13, ISG20, KDM1B, KIF11, KIF13B, KIF22, KL, KPNA5, KPNA7, KPTN, KRT8, LGALS1, LHFPL5, LIF, LRIF1, LRRK2, MAP2, MDM2, MEFV, METTL15, MIER2, MMP14, MMP8, MMRN2, MNT, MRPL18, MRPL9, MYCL, MYH7B, NARS2, NAV3, NHERF4, NKX2-1, NPR1, NUMA1, OAZ3, OTX2, OXT, PCDHA7, PCGF6, PEMT, PEX13, PEX2, PIAS4, PIK3CB, PLEK, PLEKHA1, PLN, POLB, POLDIP3, PRKAA1, PRKCZ, PRKD2, PRMT3, PSEN1, PSMA6, PTPRC, PXDN, PYCARD, RASIP1, RASL11B, RELB, REST, RGS1, RNF166, RNF38, ROCK2, RPL13, RPN2, RPS6KA5, SCN1A, SCRIB, SF3B6, SFRP1, SFTPB, SIRT1, SIRT2, SIRT6, SKI, SLC2A4RG, SLC4A10, SLC8B1, SLC9A2, SNCB, SP100, SRC, SREBF1, SRSF2, STARD13, STAT3, STX1A, SUGP2, SYNJ1, TAB2, TACR3, TCF4, TEAD2, TERT, TET1, TGFB1, TIMM9, TMED7, TNFAIP3, TNK2, TNNC2, TPR, TRIM13, TRPV4, TULP3, UBAP2L, UGT3A2, VPS18, VPS36, VPS4B, WFS1, XCR1, YWHAE, ZBTB17, ZWINT

Column: NIHMS1554664-supplement-Sup_DataSet_4.xlsx-GO_MS_AB-Unnamed_32
Genes (206): ACTR3, ADCK1, ADGRL1, AIP, ALKBH3, ALOX12B, AP1S1, AP3D1, APOA1, APOBEC3H, ARHGAP9, ATP2B1, ATP2B4, ATP6V1G3, ATP8B1, B4GALT1, BAX, BAZ2A, BCCIP, BHMT, BMP2, BMP7, BNIP1, CASP9, CAV1, CCND1, CD36, CD40, CDC42, CDC7, CEP131, CEP135, CIRBP, CLASP1, COPS5, CRTAM, CST7, CTSD, CTTN, CUBN, CUL1, CX3CR1, CXCL12, CYBA, CYP1A1, DAP, DDX20, DERL3, DGKD, DHRS3, DNASE1, DPP4, DUSP1, EDN1, EEF1D, ELL3, EPHA8, EPPIN-WFDC6, FBXW11, FGF23, FGFR4, FLT3, FYB1, FZD5, GCNT2, GDF11, GPNMB, GPR35, GSK3B, GTF3C1, HBS1L, HERC6, HEY2, HPGDS, HSP90AA1, HSP90AB1, HTR1A, HYAL2, ICAM1, IFNA4, IL21R, IL6ST, INAVA, ITGAM, JAK2, KCNJ2, KCNN2, KIF18A, KIF21B, KIF25, KLB, KLF4, KPNA5, KSR1, LMAN1, LMAN1L, LMCD1, LPL, MADD, MAP4, MCOLN3, MMP21, MT3, MTG1, MTHFS, MYBPC2, MYC, MYH7B, MYOM1, NANOG, NCOA1, NDUFS7, NFE2, NHERF1, NKX2-5, NOD1, NR1D1, NRDC, NSFL1C, NSG2, NTRK1, NUDT4, NUP188, PAK1, PARP15, PFKFB4, PIEZO1, PIK3R2, PKMYT1, PKN2, PLOD1, POLR1A, POLR2I, PPA2, PRDX6, PRKCB, PRMT6, PTPN22, PTPRJ, RAB11A, RAB11FIP2, RAB21, RAB3GAP1, RABGGTB, RACK1, RAD51C, RANGRF, RBBP4, RBPJ, RELA, REST, RGS2, RHOA, ROGDI, RPL15, RTEL1, SALL1, SCRIB, SDC4, SERPIND1, SERPINE1, SF3B1, SHISA9, SHMT1, SLBP, SLC26A1, SLC26A6, SLC2A4, SLC52A3, SLC6A3, SLC9A1, SMAD3, SNU13, SNX6, SOS1, SP100, SPPL3, STAT1, STX1B, SUN1, SYNJ2BP, TBCD, TDRKH, TGFB1, THOC5, TIMM13, TIMM22, TMEM115, TNKS, TNRC6C, TOM1L1, TRIM32, TRIP12, TRMT61B, TSPAN5, UBQLN4, UCHL1, UVRAG, VPS33A, WDR1, WFIKKN1, YAP1, YTHDC2, YY1, ZFP36, ZNHIT1

Column: NIHMS1554664-supplement-Sup_DataSet_4.xlsx-GO_MS_AB-Unnamed_33
Genes (201): ACER2, ACTN2, ADCY2, ADD1, AKAP8, ANGPT4, ANK3, ANXA1, AQP1, ASIC3, ATP11A, ATP2C2, ATP6V1C1, BAX, BCAS2, BCL10, BCL3, BCR, BECN1, BMP4, BMP5, CACNA1S, CAD, CAV3, CBFB, CBL, CC2D2A, CCN2, CCNT1, CCR8, CDC14B, CDK13, CDK5, CDK5R1, CLTA, CR1, CRBN, CRYM, CSK, CSNK1D, CYP1A2, DAB2IP, DAGLB, DAZL, DHX40, DNAH7, DNM1, DNM1L, DNMT3B, DUSP4, DYRK2, ENHO, EPB41L5, ERRFI1, ESYT2, FAM162A, FDX2, FGF4, FGF5, FGF6, FPGS, FRAS1, FRRS1L, FRS2, GALNT11, GATA5, GLI3, GOPC, GPR37, GSK3A, GSK3B, GSTP1, GTSE1, HCN2, HDAC4, HIPK2, HNMT, HOXA9, HR, HSD11B2, IFI16, IFT25, IL2RA, IL6, IL7R, IMP3, IPO7, JAK2, KCNH2, KCNK1, KIF22, KIFAP3, KLHDC3, KLHL22, LEF1, LIF, LXN, MAPK1, MMAB, MRM3, MRPL2, MRPL49, MT3, MTMR2, MVB12A, MX2, MYH2, MYSM1, NCOA3, NECTIN1, NFKB1, NFKBIA, NKX2-1, NKX2-5, NOD1, NPM1, NPY2R, NR2E1, NRP2, NUP133, PALM, PASK, PDE4D, PELI3, PGLS, PICALM, PIM1, PINK1, PINX1, PLCD1, PLK4, PLOD3, PNPO, POLDIP3, POLR2F, PREX1, PRKACA, PRKD2, PRUNE1, PSEN1, PTGES3, PTPRH, PUM1, PYHIN1, RAB11FIP2, RAB27A, RAB3GAP1, RAD18, RANBP1, RARB, RBPJ, RCAN1, RGS4, RIF1, RNASE6, RNF168, RNF185, RNF4, ROCK2, RPE65, RPLP2, RYBP, SEC24B, SHANK3, SKAP1, SLC17A8, SLC1A3, SLC26A4, SLC26A7, SLU7, SMAD7, SMC3, SMG6, SNW1, SNX21, SPCS1, SPEN, SRSF5, ST3GAL3, STAT3, STX4, SYDE2, TCF3, TFAP2C, TGFB1, TGFBR2, TH, TRADD, TRIM24, TRIM25, TRPC7, UPB1, UST, VPS53, WDFY1, WNT6, XBP1, YARS2, YIPF1, YY1, ZFYVE28

Column: NIHMS1554664-supplement-Sup_DataSet_4.xlsx-GO_MS_AB-Unnamed_34
Genes (199): ABTB2, ACMSD, ACTA2, ACTN1, ACVRL1, ADAMTS9, AIM2, AKAP6, ANKRD53, APLP2, ARHGAP40, ARHGAP9, ASPN, ATG16L1, ATIC, ATP5F1B, AUP1, AZIN2, BCL10, BCL3, BCO1, BIRC2, BMERB1, BMI1, BMP4, BRAT1, BTBD1, BUB3, BUD23, CACNA1I, CCL22, CCR4, CCR7, CD40, CDC45, CDC6, CDK13, CDK4, CDKN2D, CEACAM1, CEMIP, CEP63, CETP, CHMP4B, CHRM4, COPZ1, CTNNAL1, CUL1, CUL4A, CXCR6, CYP2C19, DDX54, DLG5, DLGAP5, DNAJC3, DNM2, DOCK7, DYNC2I1, DYNC2I2, E2F1, EBF4, FCN1, FGF12, FKBP1A, FTO, FUT7, GABRA5, GAL3ST1, GCAT, GCKR, GNB1, GPR183, GRIN2B, GSX2, GTF3C1, HDAC4, HES1, HEYL, HIP1R, HK2, HMGCS1, HSPE1, ID1, IL10, IL21, IL5, INHBA, IRS1, ITGB1BP1, ITPKC, KCNJ5, KDM2B, KIF3A, KPNB1, KRT6A, LAPTM4A, MAEA, MAP2K5, MAPK1, MAPK7, MAPK8, MAPK8IP3, MAU2, MDN1, MEF2C, MGST3, MPL, MRPS11, MRPS18C, MRPS30, MTOR, MUL1, MYH7, MYLK, NDEL1, NFATC1, NFATC4, NFKB1, NMI, NOD2, NOG, NOP10, NPHP1, NUP133, NUP155, PABPN1, PAH, PARK7, PCDHB2, PICK1, PIK3C2G, PINK1, PKN2, PLA2G10, PLA2G2C, PPARG, PPARGC1A, PPM1F, PPP1R13L, PPP2CA, PRKAG2, PRKAR1A, PRKD2, PRL, PRPF3, PSD, PSMC5, PSME2, PTPN23, PTPRC, PYCARD, RAE1, RC3H1, RGS2, RIOX2, RORA, ROS1, SDCCAG8, SELENOS, SETX, SF1, SFRP1, SHH, SHMT1, SKIL, SLC12A3, SLC22A8, SLC26A3, SLC2A4, SLC5A6, SLC8A1, SPAG5, SPRY1, SPTBN1, SRI, SSR1, STEAP2, STMN2, STRC, TCF21, THBS1, THOC5, TMEM86B, TNPO1, TOMM20L, TP73, TRAF4, TRIP13, TRMT112, TSPO, TUT7, UBE2O, USP18, USP33, VPS54, WARS1, XPO1, YAP1, YBX1

Column: NIHMS1554664-supplement-Sup_DataSet_4.xlsx-GO_MS_AB-Unnamed_35
Genes (194): ABCA7, ACKR1, ACOD1, ACTA1, ACTB, ACTR5, ADCYAP1R1, ADD1, AKR1C3, ALDH9A1, ALDOB, AMBRA1, AMFR, ARID4B, ARID5B, ASPM, ASXL1, ATG5, ATP2B1, ATP6V0D1, B4GALT1, BIRC5, BMERB1, BMPR1A, CAMTA2, CANX, CCBE1, CCL17, CCR8, CD84, CDC14B, CDC23, CERKL, CHMP2A, CHP2, CKB, CPA3, CTNNB1, CYP2S1, DDB1, DDX55, DHCR24, DMPK, DNAI1, DNAJA1, DNAJB9, DPP4, E2F6, EMILIN1, EPB41L5, ESRRB, EXOC6B, EZR, FBXO5, FGB, FGF1, FGF2, FGFR3, FOLR1, FOXP1, FXYD1, GATA3, GCKR, GJA1, GNPTG, GPR18, GRB2, H3-3B, HAUS6, HEY2, HGS, HOMER2, HOXC11, HSPA9, HTR1A, ICAM1, IFNA2, IFNAR1, IGF2BP3, IL23A, ITGB3, JMJD1C, JTB, KCNJ8, KIAA0753, KIF22, KIF9, KLF4, KMO, LATS1, LIMS2, MAP2K7, MAP3K5, MAPK8, MAPRE3, MARCHF1, MGAT3, MRPL13, MRPS16, MRPS27, MTTP, MUL1, MYLK, MYO1G, NAT8, NCOA3, NDE1, NEDD4, NHERF1, NOP10, NOP56, NR4A2, NUCB2, OGFOD1, OTUB1, OVOL2, P2RX1, PCDHB3, PCDHB4, PCMT1, PDGFB, PDSS1, PER2, PGR, PI4KB, PIN1, PITX2, PKD2, POU4F3, PPL, PPP3CA, PREX1, PRKAA1, PRKACA, PSAP, PSEN1, PTBP2, RAB11A, RAE1, RBL1, RBM4, RELA, RGCC, RIMS4, RIPK2, ROBO2, RSPO2, RTN4, SEC24A, SH3GLB1, SIRT2, SIRT6, SLC17A6, SLC22A9, SLC39A14, SLC8A3, SMAD3, SMARCE1, SNCA, SNX5, SOCS5, SPAG5, SQSTM1, SREBF1, SRSF5, STK11, SYNE2, SYNGR3, TARS2, TBL3, TGFB1, TGFB3, TH, THADA, THBS1, TIMM23B, TNFSF8, TNNI3K, TNPO1, TOMM22, TRIM28, TRNT1, TSPO, UGGT2, USP16, VAPA, VPS35, WAC, WBP4, WNT5A, WNT9B, YBX1, YTHDC1, ZBP1

Column: NIHMS1554664-supplement-Sup_DataSet_4.xlsx-GO_MS_AB-Unnamed_36
Genes (189): AARS1, ABTB1, ACADVL, ACP5, ACVR1, AFM, AIFM3, AKR1C1, ALOX12B, AP3D1, APAF1, ARHGAP40, ARL6, ATP2B4, ATP6V0E1, AXIN1, BAX, BCL9L, BMP4, C8G, CACNB1, CAMKK2, CAMTA1, CASP3, CCR4, CDHR2, CGNL1, CHCHD1, CHMP1A, CPN1, CTNNB1, CTTNBP2, CX3CR1, CYP27B1, DAD1, DEF8, DLG5, DLL4, DNAJC15, DUSP12, DYNLL1, E2F4, EDEM1, ELAVL1, ERLEC1, ESR1, ESYT2, EXOSC7, FBN2, FDX1, FGF2, FGF8, FGFR1, FGFR2, FOSL1, GATA3, GCKR, GJB2, GRHPR, GSTO1, HAND2, HAX1, HES5, HIF1A, HSP90AB1, IFT80, IKBKB, INPP5K, IRS2, KAT2A, KDM2A, KDM3A, KDM5A, KDM8, KIF16B, KIF26B, KIF3A, LAMP1, LGMN, LIMK1, LMTK2, LRP2, LRRFIP1, MACROH2A2, MAP2K4, MAPK3, MAST2, MBD2, MEN1, METAP1, MIER2, MSH2, MT3, MYBBP1A, MYO7A, MYOCD, MZF1, N4BP1, NOD2, NOS1, NUDT16, NUP37, NUP93, OSBPL3, OSR1, PABPN1, PALS1, PAM16, PCDHB5, PFDN1, PGF, PGM5, PHC3, PIGN, PIP5K1A, PLEKHG3, PLOD2, PLS1, PPARG, PPP1R12A, PRPF8, PTK2B, PTPN1, PTPN2, RAB3GAP1, RAD51C, RALB, RAMP3, RARS2, RELA, REM1, RGS4, RHNO1, RIF1, RNF175, RNF6, RPS26, RRN3, RTRAF, SAMM50, SASH1, SCARB1, SCLT1, SDF4, SECISBP2L, SENP6, SLC34A2, SLC39A12, SLC6A4, SLC7A11, SLC7A7, SLC7A8, SLC8A2, SMAD7, SMARCA4, SMG6, SMU1, SNPH, SNTA1, SORBS3, SOX10, SPO11, SRRT, SSH1, STAU1, STUB1, STXBP2, SUMO1, SURF4, SYTL2, TAOK2, TCF7, TFEB, TH, TJP1, TLR4, TNFRSF6B, TNNT1, TRIM35, TRIOBP, TUBB4A, UBE2L6, UBE2V2, VASP, VDAC1, WDR48, WFS1, WIPI1, XYLB

Column: NIHMS1554664-supplement-Sup_DataSet_4.xlsx-GO_MS_AB-Unnamed_37
Genes (190): AACS, ABAT, ABRAXAS2, ACTA2, ACVRL1, ADCY3, AGBL5, AKR1C3, ALOX15B, AMH, AMPH, ASIC2, ATF6, ATP8B1, B2M, BACE1, BAX, BCL9, BFAR, BMF, BMP7, CASQ2, CAV1, CBX2, CCDC62, CCL2, CCL22, CCL7, CCNB1, CD109, CFAP61, CHGA, CHMP6, CNR1, COL1A1, COL5A1, CPAP, CPSF1, CRADD, CX3CR1, CYBRD1, CYP3A4, DAB2IP, DAP, DCTN4, DHX8, DLL1, DNAH8, DNM1L, DSC2, EEF1D, EEF2K, EPOR, EPS15L1, ERAP1, ERCC2, EVI5, EXOC1, EYA1, F2RL3, FBXO4, FERMT2, FGF20, FGF3, FSTL3, GAD1, GALNT8, GATA6, GNA15, GPSM2, HDAC5, HHEX, HNRNPD, HPN, HSP90AA1, IFNA1, IGSF9, IL12B, IL4R, IPO11, IRF1, ITLN1, JUN, KDM4D, KHK, KIF1C, KIF21B, LGALS9, MAPKAPK5, MAT1A, MLH1, MPPE1, MRPL3, MRPL38, MRPL52, MSH4, MYH14, NALCN, NKX2-1, NME8, NOP53, NOTCH1, NPR3, NPY1R, NUP62, P2RY12, P3H2, PAK1, PARS2, PATZ1, PCDHB6, PER2, PHACTR3, PHLPP1, PICK1, PIK3CA, PIK3R1, PPP1R3D, PPP2R5D, PPP3CB, PRG3, PRNP, PRPF39, PSAP, PTDSS1, PTGS2, PTH1R, PTPN1, PWP2, PYDC2, RAE1, RANBP1, RARA, RCOR1, REXO2, RHOA, RIPK1, RNF4, RRM2, SDC1, SDC4, SEC24B, SFRP1, SGIP1, SH3GLB1, SLC12A1, SLC16A8, SLC25A4, SLK, SNRPD2, SORBS1, SORBS3, SOS1, SOX10, SPRY1, SPTBN4, SREBF1, SRI, STOML1, STXBP3, SYNDIG1, TBC1D20, TCP1, TESC, TFAP2C, TGFB1I1, THY1, TIMM9, TNFRSF10B, TNFRSF11A, TOMM22, TRIM56, TRIM62, TRPV5, TSG101, TSPO, TTC1, TTPA, TXNRD1, TYRO3, UBE2O, UBXN11, UBXN2A, UFD1, VDR, VPS4A, VPS51, WNT1, WRAP73, ZNHIT1

Column: NIHMS1554664-supplement-Sup_DataSet_4.xlsx-GO_MS_AB-Unnamed_38
Genes (182): AARS1, ABCD3, ABHD17B, ABI3, ACACB, ACP5, ACTN2, ADAM15, AFTPH, ALKBH2, ANKRD23, AP3D1, ARG1, ARID1A, ARRB2, ATM, ATP2A3, ATP2B4, ATP6V0E1, ATP6V0E2, BBC3, BMP4, CALCA, CCL17, CCNB1, CDC20, CDC73, CDK7, CHN1, CHRNB2, CISD1, CLASP1, CNOT7, COL1A1, CREM, CRYAB, CST5, CTTN, CYP1B1, CYP4F2, DLG1, DNM1L, DNMT3B, DOK5, EEF2, EGF, ELOB, ELOVL4, ENO1, ERAP2, ERCC2, EXOSC5, FAM20A, FBL, FGF23, FKBP1B, GALNT15, GART, GATA2, GGPS1, GPR183, GRB2, GRIA1, GRIN2A, HAUS1, ID1, IFNG, IL18, IL6R, INTS13, IRAK3, IRF3, KIF16B, KIF1A, KIF25, KLHL22, LAPTM4A, LIN7B, LRRK2, MACF1, MAD2L2, MARS1, MAU2, MCIDAS, MCOLN1, MDM2, MITF, MRPL19, MRPL53, MRPL57, MSH2, MYH14, MYH9, NBAS, NFKB2, NFKBIA, NGF, NIPBL, NLK, NODAL, NOS1, NOTCH2, NPY5R, NR5A1, NUTF2, OPRK1, OTUD4, P2RY12, PARN, PCDHB7, PDPK1, PHC3, PHRF1, PICK1, PIK3R4, PPARG, PRKACA, PRKAR2A, PRKCQ, PRKD2, PRPF31, PSMC5, PTGS2, PTK2B, PTPRQ, PYDC1, RAC2, RASD2, RASIP1, RBM22, RCAN2, RGS2, RHOA, RIMS1, RNF126, RNPC3, RPS3, SCAP, SCN1B, SDCBP, SEC14L2, SHANK2, SIRT1, SIX4, SKI, SKP1, SLC22A5, SLC26A2, SLC27A5, SLC5A1, SLC6A2, SLC6A4, SLIT2, SNRPB, SPAG5, SSH1, STEAP4, SUZ12, TCF21, TCF4, TESC, TGFB1, THBS1, TLN1, TLR2, TNFSF10, TP73, TRIP12, TRPC7, TSPO, TTK, TUBA1B, UBE2E3, UBE2U, VPS28, VSX1, WNT3A, YOD1, YWHAE, ZC3HAV1, ZFYVE26, ZMIZ1

Column: NIHMS1554664-supplement-Sup_DataSet_4.xlsx-GO_MS_AB-Unnamed_39
Genes (173): ACACB, ACOD1, ACTC1, ACTN4, ACVR1C, ADAMTS15, AKR1C4, ALDH7A1, AP1M1, ATP1A1, AZU1, BFSP1, BIK, BIRC5, CASC3, CAV2, CBL, CCND1, CCNH, CCR7, CDCA8, CDK13, CHKA, CHN1, CLTC, CLVS2, COL4A2, COPA, CX3CR1, CYP26A1, CYP4F12, DDX43, DDX59, DENND1A, DRD4, DUSP2, DYRK1A, ECD, EML2, ESD, FERMT1, FGF21, FSCN1, GHSR, GJA1, GLUL, GNAI2, HACD3, HARS1, HEY2, HIF1A, HPN, HSP90AB1, HTRA2, HYAL2, IFNA2, IFNA7, IL18R1, IL23R, JMJD6, KAT2A, KCNJ5, KDM1B, KEAP1, KIF11, KIF3A, KIF9, KLHL2, LCP1, LEF1, LRP1, LRRC51, MAP2, MAP2K5, MAPK8, MED28, MGA, MICALL1, MIEF1, MIOX, MPV17L2, MRPL37, MRPS11, MT3, MTMR2, MYBPC3, MYO15A, MYO1C, NDC1, NEK2, NIPBL, NLRC4, NOP53, NOTCH1, NUP37, NUS1, ODAM, OLFM2, OXCT1, P2RY1, PCDHB15, PCGF5, PCNT, PDGFB, PELI3, PEX19, PGA3, PHF2, PI4K2A, PIK3CG, PIK3R2, PIN1, PKD2, PPARA, PPARD, PPP2R1A, PRDM16, PSEN1, RAE1, RAMP1, RBM14, REP15, RGS4, ROBO1, RPL32, SEC31A, SEL1L, SERPINB9, SFRP1, SHH, SIRT2, SIRT4, SLC17A7, SLC24A2, SLC46A1, SLC5A4, SLC9A1, SLCO1A2, SLK, SMARCD3, SNRPB2, SOCS4, SOD1, SOX9, SQSTM1, STAM2, SWAP70, TBC1D10C, TBC1D5, TBX5, TFAP4, TGFB1, TGFB3, TLR9, TNFSF10, TOP2B, TP53, TP63, TRAPPC8, TRIB3, TRIM11, TRPM4, USP10, USP14, VANGL2, VCAM1, VPS35, WBP2, WHAMM, WNT5A, YOD1, ZMYND8, ZW10

Column: NIHMS1554664-supplement-Sup_DataSet_4.xlsx-GO_MS_AB-Unnamed_40
Genes (173): ABCG2, ACTB, ACTG2, ACVR2A, ADORA2A, AKAP6, AKNA, AKT1, APC, ARHGAP1, ASPM, ATP1A3, AURKA, BRIP1, C10orf71, CADPS2, CANX, CASQ2, CAV1, CBX6, CCL19, CCND1, CCR1, CCT4, CDC42, CDK5R1, CDK5R2, CDK6, CGNL1, CHD4, CLTA, CORO1C, CR1, CRH, CST9, CXCL13, CYP4A11, DHPS, DNM1L, DYNC2I1, EIF4G1, ELOVL3, EVA1A, EZH2, FDPS, FERMT1, FETUB, FGF17, FGF6, FLT1, FOXO3, FZD7, GGT6, GNB5, GSDME, GSK3A, GSTP1, GTSE1, HAAO, HDAC5, HDGF, HES5, HEY2, HGS, HIF1A, IFNA14, IFNAR2, IFNG, ITGA7, ITPR2, KDM4E, KIF16B, KLF4, LLGL1, MAPKBP1, MAVS, MEF2C, MMP10, MRPL41, MRPS15, MTPN, MYBL2, MYH7, MYH8, NAT14, NCOA1, NDRG1, NECTIN1, NFATC2, NFE2L1, NSD2, NSF, NUMA1, NUP37, NUP88, OSR2, PABPC1, PAX8, PCDH17, PCM1, PFKFB2, PGA5, PGD, PLEK2, PLEKHG1, PRDX1, PRKCZ, PRMT5, PTGS2, PTPN4, PTPRC, PTPRS, PYCARD, PYGL, QARS1, RAB27A, RAP1B, RBX1, RDX, RERG, RGS1, RNF166, ROCK2, RPS27A, RTRAF, SAMM50, SEC31A, SERBP1, SH3GLB1, SIRT1, SIRT6, SLC10A1, SLC26A5, SLC34A1, SLC37A1, SLC6A18, SMAD7, SMC1B, SMC3, SNRPN, SPPL3, STAG1, STXBP2, SULT1A1, SUZ12, TACR1, TBX20, TCF12, TEAD1, TET2, TGFB1, TGFBR2, TICAM1, TMEM109, TMEM258, TMEM65, TMEM67, TNFSF14, TNNC2, TNRC6A, TRAF6, TRIB2, TTC7A, TUBGCP3, TUT7, TWIST1, UBASH3B, UBXN1, VNN1, VPS25, VPS8, WDPCP, YBX3

Column: NIHMS1554664-supplement-Sup_DataSet_4.xlsx-GO_MS_AB-Unnamed_41
Genes (171): A2M, ACTR2, ACVR1, AKR1C3, ALDH5A1, ALDH7A1, ALDH9A1, AMN, ANPEP, ANXA7, ATP6V0A4, AZU1, BIRC5, BMP7, BNIP3L, BST1, C1QTNF2, CAD, CAMK2A, CBL, CDC14A, CDK4, CEACAM1, CHP1, COG3, CORO1A, CTCF, CTNNB1, DALRD3, DAZAP1, DLG1, DPH5, EHMT1, EML1, EPB41L3, ESR1, ESRRB, EXOC4, EZH2, FAAP20, FCRL3, FES, FGF1, FGF9, FGFR4, FHOD1, FKBP14, FOXO1, GABRB2, GADD45B, GATM, GGA3, GLI2, GLIPR2, GTF2B, GZF1, HMGCR, HNF4A, HPGDS, HSPE1, IDE, IFNA17, IFNG, IL12B, IL22RA2, ILK, IRF4, IRF5, ITGB3, JAK2, KCNJ2, KCNK2, KIF1C, KLHL42, KRT6A, LAMC1, LRP6, LSM7, LZTS3, MAP1B, MAP1LC3B, MDM2, MEA1, MED11, METTL2A, MPDZ, MRPS16, MSX1, MYH10, MYOM1, NCOA1, NDFIP2, NDNF, NEDD9, NLRC4, NOD1, NUTF2, OSBPL8, P2RX6, P2RX7, PCDHB8, PCGF3, PCM1, PDIA6, PDPR, PER2, PERP, PFN1, PKD2, PLK1, PLTP, POFUT3, PON3, PRDX5, PREX1, PRKCA, PSMC6, PTPRC, PYGB, PYGL, RAB11B, RAB1A, RAB3GAP1, RAB7A, RAF1, RAPGEF3, RARA, RBMS3, RET, RIOX2, RIPK2, ROCK1, RPS6KB1, SAA1, SCN1B, SEC24B, SGK1, SLC25A23, SLC35B1, SLC8A3, SLC9C2, SPAG4, SPRY1, STARD13, STC1, STN1, STRN4, STX5, SUDS3, SULT1A2, SUPT6H, TBC1D13, TEKT2, TESC, THOC1, TIGAR, TNFRSF10B, TP53, TRAPPC10, TRPC7, UBC, UBE2D1, UBE2O, VNN2, VPS4B, WIPI2, WNT3A, YEATS4, YY1, ZFYVE26, ZGPAT

Column: NIHMS1554664-supplement-Sup_DataSet_4.xlsx-GO_MS_AB-Unnamed_42
Genes (165): ABHD17B, ADAM17, ADCYAP1R1, ADRA1A, AGO1, AGXT2, AKR1C2, AP5S1, APOB, ARHGEF11, ATCAY, ATIC, ATP2B1, ATP6V0A2, AURKA, BBC3, BCAP29, BCL10, BMP10, BMP2, CAMSAP3, CARNS1, CAV1, CAV3, CBY1, CD83, CDK5R1, CENPE, CHD4, CHFR, CHMP4B, COG5, CORO1A, CPSF1, CSGALNACT1, CTNNB1, CYB5B, CYP2F1, DAB1, DDC, DDX24, DDX25, DDX5, DNMT3B, DPEP2, DPYSL3, DRD4, ERG, FARSA, FKBP1B, FLOT2, FRS2, GCG, GIT1, GMNN, GNAS, GPR137B, GPSM2, GREM1, GSS, GTF2B, HAND1, HDAC2, HERC5, HOXA1, HRH2, HSPB1, HYAL1, IFNA14, IFNA4, IL1B, JAG1, KCNK15, KDM4D, KIF1A, KIF22, KPNA3, LDLRAP1, LEF1, LEPR, LMO4, MAPK3, MRPL21, MRPS2, MTOR, MUL1, MYO15A, MYO18B, MYO3A, MYOCD, N4BP1, NFATC2, NFATC4, NKX2-1, NLRP10, NOX4, NPR1, NRCAM, NRG1, NRP1, NTSR1, NUP50, NUP62, OPRK1, OSBPL6, PCCB, PCDH15, PCDHB10, PGGT1B, PIAS3, PIGT, PITX2, PKD2L1, PMS2, POLR2E, PPM1F, PRPF4, PSPN, PTPRH, RAC1, RAD51AP1, RAD51C, RANGRF, RAPGEF3, RBP4, RHOA, RIMS1, RNF149, RNF152, RNF168, RNLS, SFRP1, SLC23A2, SLC27A4, SLC9A5, SLC9B1, SLCO4A1, SNAI1, SOX9, SPA17, SRPRB, TAPBPL, TCL1A, TCP1, TF, TFDP1, TGFA, TGFBR2, TGFBR3, TKFC, TRAF2, TRAF3, TRAP1, TRIM14, TUBA1A, TUBA4A, UGGT1, URI1, UTP23, UTP6, VAMP5, VAV3, WIPI1, WNT5A, ZNF706

Column: NIHMS1554664-supplement-Sup_DataSet_4.xlsx-GO_MS_AB-Unnamed_43
Genes (167): ABR, ACTN2, ACTR3, ACVR2B, ADAMTS9, AGR2, AGT, AKAP9, ALG10, ALOX15, APOBEC1, ARHGEF11, ARIH2, ASGR1, ASIC2, ATP6V0C, AUH, AXIN1, BCHE, BIK, BMP10, BMP4, BMP6, CA4, CCL2, CCL22, CCL7, CCR6, CD109, CDC45, CEACAM1, CHERP, CLDND1, CLTC, CMTM6, COG1, CORO2B, CPEB3, CRHR1, CSPG4, CYP2A13, DCSTAMP, DDX39A, DHX32, DNM1, DOCK2, DPPA4, DYNC1LI2, DYRK2, EIF5A, EMC3, EPHA8, EPS15L1, ERC1, EXT2, EZH2, FBXO40, FBXO45, FBXO7, FBXW11, FGF12, FUS, GAR1, GATA4, GATA6, GDAP1, GJB2, GPR65, HEYL, HIP1, HIP1R, HMGB1, HNF4A, HYOU1, ICAM1, IFNA4, IFT74, IKBKB, INPP5J, IRS1, JUP, KCNJ11, KIF2B, KIF3A, KNG1, LAMP3, LEF1, LRP4, LRP6, LTBP3, MAP1LC3A, MAP2K6, MAPK6, MDM4, MRPL42, MSH6, MT3, MYH7, MYOCD, NAALADL1, NCOA2, NDC80, NDE1, NFAT5, NFATC2, NKX3-1, NOP53, NPPB, NR2E1, NUP188, NUP98, NUTF2, PALM, PCDHB14, PDSS2, PHKB, PIAS2, PIK3IP1, PLEKHG3, POLRMT, PPA1, PPIL1, PRG3, PRKACA, PRKCZ, PSEN1, PSMC1, PTDSS2, RAB21, RBP2, RBPJ, RELA, RGCC, ROPN1, RRAGC, SBF1, SCYL1, SERPIND1, SHH, SIL1, SLC26A4, SLC32A1, SLC9B2, SMAD3, SNX3, SP140, STARD13, STIMATE, STK11, SUDS3, SYT4, TACR3, TBC1D20, TBX19, TCTN2, THAP5, TNFSF14, TPX2, TRIM21, TRIM37, TRPM5, TSFM, TUBGCP3, UCP1, USP7, VANGL2, WNK4

Column: NIHMS1554664-supplement-Sup_DataSet_4.xlsx-GO_MS_AB-Unnamed_44
Genes (161): AARS1, ADCY7, AGAP2, AKAP9, AKT1, AMER2, APOA2, ARSA, ASPM, ATP1B2, ATP6V1E2, ATP8A1, BCAS3, BCL2L11, BCL6, BLOC1S6, BMP1, BNIP3L, BST1, CABIN1, CAV1, CCDC102A, CCL17, CCL8, CCN1, CD28, CDC14B, CDH23, CDK3, CDK5R1, CEMIP, CHMP3, CLNS1A, CNGB1, COPB1, CREB3, CTCF, CTNNB1, CTSD, CX3CR1, CYP2A7, DCTN4, DERL2, DLX2, DPPA3, DRD5, DUSP22, EGF, EIF2S2, EZR, FBXO7, FDFT1, FNTA, FOXC2, FTL, FYB1, FZR1, GCNT3, GNB1, GRB2, HAS3, HCK, HDAC2, HMOX1, HSP90AB1, HTR1B, HYAL1, ICAM1, IL1B, INSIG2, ITGAM, KIF2C, LHX2, LRP2, LRP5, MAGOHB, MAP1B, MAP3K11, MAPK14, MAPT, MED15, MRPL38, MRPS7, MYH3, MYO3A, MYO9B, NAV3, NFKB1, NRBP1, NSFL1C, NUFIP1, OSBPL1A, OTUB1, P2RX1, P2RX2, PCDHB12, PFDN5, PIGU, POLR3F, PRKACA, PSEN1, PSMB6, PTH, RAF1, RALB, RANGRF, RBCK1, RCOR1, RDH5, RNF26, RO60, ROCK2, RPE65, RPIA, RRP9, RTF1, SCN4B, SELENOS, SENP1, SEZ6L, SHMT1, SIRT1, SIX1, SKI, SLC26A3, SLC31A1, SLC4A2, SLC5A7, SLC7A6, SMAD7, SNRPF, SPRED1, SRF, STUB1, TAB1, TACR1, TARS3, TBX20, TBX6, TESK2, TF, TFRC, TLE5, TMC1, TMED3, TNS1, TP53INP2, TP63, TPM1, TRIM6, TRPS1, TUBGCP6, TUT1, TWIST1, UBE2N, UGT3A2, VAV3, VPS39, YWHAE, YWHAG, ZC3H13

Column: NIHMS1554664-supplement-Sup_DataSet_4.xlsx-GO_MS_AB-Unnamed_45
Genes (161): ACAP1, ADCYAP1, AGBL4, AGO3, AGT, ALDH4A1, ALKBH5, ALOX5AP, ANAPC15, ANKRD53, AP1M2, APC2, ARHGAP20, ASIC2, ATP2A3, ATP2B1, ATP8B1, BAX, BOLL, CACTIN, CAD, CAMK2A, CAV3, CCBE1, CCL1, CCN1, CDHR3, CDK1, CDK5R1, CHCHD2, CHRNE, CKS1B, CLCN7, CRYAB, CXCR6, CXXC1, DAG1, DCTN4, DHFR2, DMPK, DNAH8, DOCK2, DPYSL2, DUSP12, DUSP5, DYNLL1, EEA1, EGFR, EPB41L3, F2RL1, FLI1, FOXA2, FOXF1, FSHR, FXYD2, GALNT1, GOLGA2, GOSR2, GREM1, GSK3B, GSKIP, HAND2, HDAC1, HEY1, HSP90AB1, IARS1, IL12B, INO80, IRS2, IRX1, KAT2B, KCNA5, KCTD17, KDM4C, KIF2C, KRT17, LGMN, LIF, LLGL2, MACROH2A2, MAG, MAP3K5, MAPRE1, MAT2A, MEF2C, MKKS, MLC1, MLYCD, MMRN2, MRPL53, MRPS26, MTMR3, MTR, MUL1, MYH14, MYL2, MYO1G, MYO9B, MYOCD, NCBP2, NCBP3, NCOA3, NHERF1, NOTCH2, NUP107, OPRL1, PAK1, PARP10, PARP11, PDS5B, PELI3, PHKG2, PICK1, PKN1, PLA2G4B, POU3F2, PPARG, PRKAA1, PRKD2, PSEN1, PSME4, PTGER4, PTPN22, RASSF1, RGS2, RIF1, RNF113B, RNF8, RPS6, RTN2, SCRIB, SDC1, SERGEF, SFRP2, SIRT1, SLC17A6, SLC3A2, SLC6A19, SLIT2, SMARCB1, SOX15, SPR, STK11, STRADB, SUN2, TBX15, TBX21, TET3, TFCP2L1, TGFB1, TGFBR2, TIMP3, TOGARAM1, TRAPPC2L, TRIM16, TSHR, UBE2I, UBR5, WNT5A, ZFPM1, ZFYVE1

Column: NIHMS1554664-supplement-Sup_DataSet_4.xlsx-GO_MS_AB-Unnamed_46
Genes (161): A2M, ADRA1A, ALKBH1, ALKBH2, ARHGEF11, ASIC1, ASTL, ATF2, AVP, AZIN2, B4GALT5, BACH1, BIRC2, BIRC5, BMP2, BMP4, BMP7, BPNT2, C12orf57, C1QTNF3, CA9, CASP9, CAV2, CCDC88A, CDC42, CDCA8, CDK5RAP3, CDKN2B, CDKN3, CENPC, CHMP2A, CLASP1, CNOT1, CNOT2, COL1A1, COQ2, CORO1A, CYBRD1, CYP2A6, DCAF1, DCTN1, DNAAF11, DNAL4, DROSHA, DSC2, DYNC2I1, ECE1, EPB41L4A, FGF3, FKBP1A, FSCN3, FSTL3, FZD2, GABRB3, GATA3, GEMIN5, GHRHR, GJC1, GRHL2, GRTP1, HAVCR2, HCN4, HES1, HOOK2, HRC, HTRA1, IDH2, IL15, IL18R1, IL1B, INPP5K, IQCB1, IRX2, ITGAV, JAK2, KCNK2, KIF13A, KIF2A, KLHL20, KYAT1, LETM1, LGMN, LMAN2, LUC7L2, MAP3K10, MARCHF1, MARS2, MBP, MEN1, MKNK2, MRPS12, MRPS17, NECTIN4, NEK3, NGF, NOD1, NOG, NOS3, NPC1, NUP107, OPLAH, ORM2, OSTM1, P2RY6, PDXK, PDZK1, PKD2, PLA2G15, PLOD3, POLR2E, POLR2F, PPP1R9B, PSEN1, PTPRM, RAD1, RASAL1, RBPJ, RELN, RHOC, RNF40, RRBP1, SART3, SCAMP1, SEH1L, SEPTIN2, SERPINA4, SFPQ, SFRP2, SIRT1, SLC24A1, SLC2A1, SLC7A5, SLC7A8, SMCR8, SMO, SOX10, SRSF9, TAF1B, TATDN2, TCL1A, TGFB1, THPO, TIA1, TIMM44, TLR3, TOR1A, TRAF2, TRAP1, TRIM62, TRPS1, TSG101, TUBGCP2, UBE2B, UBE2E2, UBE2O, UBXN2A, WASHC2C, WNT11, XPO1, ZFP36L2, ZNF593

Column: NIHMS1554664-supplement-Sup_DataSet_4.xlsx-GO_MS_AB-Unnamed_47
Genes (161): ADCY5, AGL, AKR1A1, ARL2, ARPC1B, ASGR1, BAG4, BCL2L2, BOD1, CARHSP1, CCL2, CCL7, CD34, CDKN2A, CEP72, CEP83, CGN, CHGA, CHMP2A, CHMP5, COG7, COL16A1, CORO2A, CRH, CRX, CUL2, CWC15, DHFR, DHX9, DNAJC10, DPYSL2, DSC3, DUSP6, ECT2, ELOF1, EPO, ERCC2, EXTL1, FADS1, FAT1, FDXACB1, FGF10, FGF8, FOXM1, GPR55, GSK3B, GSKIP, GSTA5, GYS1, HCLS1, HDAC1, HEATR1, HM13, HOXD11, HSPA2, IL18RAP, INPP5K, IQGAP1, ITGB3, ITLN1, ITPK1, JUP, KCNN3, KDM5B, KIF5A, KL, KPTN, KTN1, LYPLA1, MACF1, MAEA, MAP3K20, MAP4K4, MAP7, ME2, MMP23B, MPP2, MRPL33, MTMR2, MYH9, MYO3A, MYO7A, NDN, NGF, NHERF1, NKX2-5, NME4, NOD2, NOG, NPLOC4, NR5A2, OAZ2, OPRL1, ORM1, OVOL2, OXT, P2RX7, PARP1, PDCD5, PDE4D, PHF2, PHLDA3, PHLPP1, PIK3R4, POLR2F, POLR3H, POLRMT, POU3F3, PPP1R3D, PRKACA, PRKN, PRLR, PTK6, RAB7A, RANBP1, RBM22, RBM7, RBPJ, RHCG, RIPK2, RIPK3, RNF13, RNF152, RPS6KB1, SCN1B, SCNN1A, SH3GLB1, SIX4, SLC1A1, SLC26A5, SLC39A8, SLC6A2, SLC8A1, SMAD3, SNX10, SOX9, SPRY2, SRI, SRSF3, SRSF9, STUB1, SYK, TBC1D30, TBC1D5, TCF20, TESK2, TKT, TMED10, TMEM100, TNNI1, TRIM32, TRIM37, TRPM4, TSG101, TTLL1, VPS26A, WDR35, WNT7B, YWHAQ, ZBTB7B, ZFPM2

Column: NIHMS1554664-supplement-Sup_DataSet_4.xlsx-GO_MS_AB-Unnamed_48
Genes (156): ABCB1, ACHE, ADAM15, ADGRG1, AHR, AKR1C3, AKT2, AMZ2, AP3B1, ARHGAP17, ATP6V0D1, ATP6V1F, BRAF, CACNA1A, CACNG5, CANX, CAT, CBX1, CCL2, CCNB1, CD1D, CDCA5, CDK1, CEP135, CHI3L1, CHMP1A, CLU, CNIH2, CRIPT, CSF1, CSNK2A2, CTNNA3, CTTN, DCHS1, DNM1L, DSC1, DSC2, DYNC1LI2, DYNLT1, ELL3, FADD, FGF12, FGF23, FOXC2, FOXO1, FZD2, GALNT2, GATA6, GLRB, GPATCH1, GREM1, GSK3B, GYG1, GZMA, HMGB1, HNRNPU, ID3, IFNG, IK, IL10, IL4, ITCH, ITGB1BP1, KIF11, LAMA5, LATS2, MAPK1, MARK2, MAS1, MDM2, MEIS3, MICAL1, MMD2, MMP24, MPV17L2, MT3, MTRFR, MYL3, MYO9B, NBR1, NEFH, NFATC4, NOG, NQO1, NUMA1, NUP155, OPTN, PAPLN, PGAM2, PIEZO1, PIK3CG, PKD2, POLG2, PPARGC1A, PPM1A, PPME1, PPP2R3C, PSMC6, PTGDS, PTH, RIC8B, RPS6KA2, SAFB2, SAMHD1, SBF2, SEH1L, SELENOS, SFPQ, SH3PXD2B, SIRT5, SIX4, SLC17A7, SLC19A2, SLC22A5, SLC39A5, SLC6A4, SLC7A4, SLC8A3, SLC8B1, SLC9C1, SMC3, SNW1, SOCS1, SRSF3, ST20-MTHFS, STK11, STK40, SVBP, SYT17, TF, TFRC, TGFB1, TIPIN, TJP1, TLR9, TMEM33, TNRC6B, TRAPPC11, TRIB3, TRIM32, TRIM62, TRMT2A, TUBGCP2, TYW2, UBE2K, UBE2U, UBR5, UHMK1, VASN, VAT1, WFS1, WNK4, XPO1, ZFP91, ZNF281, ZW10

Column: NIHMS1554664-supplement-Sup_DataSet_4.xlsx-GO_MS_AB-Unnamed_49
Genes (154): AAMP, AARSD1, ABAT, ACTN4, ADAM17, ADGRB1, ADRA1A, AGT, ALDH7A1, AP4B1, ARHGAP18, ARHGEF2, B4GALT1, BCL6, BIRC5, BMPR2, CACNG4, CAMTA2, CARD10, CBL, CCL8, CCND2, CD1C, CDC25B, CDCA5, CDK5RAP1, CHMP4B, CHMP7, CKAP5, CLVS1, CPT1A, CRH, CRYAB, CSF3R, CWC22, DCLK1, DDI2, DHRS3, DLX5, DNM1L, EDEM2, EMC6, EPS15, ERBB4, ETV2, FGF23, FOXA1, FSHR, GFAP, HAS1, HAUS4, HAUS8, HIF1A, HOXB5, HPS4, IFT27, IL5, IMPACT, INO80, IRX3, ITGB1BP1, KCNJ11, KDM4E, KIF13A, KIF20B, KLHL24, LARP1, LDLRAD4, LGALS9, LIF, MAPK14, MAS1, MDM2, MEF2D, MMP2, MRPS25, MYLK2, MYO3B, MYO7A, NCBP2, NDE1, NDST3, NOS1, NUDT16, NUP37, OSR1, PCDH8, PHYH, PI4KA, PIAS4, PIBF1, PICALM, PNPT1, POLR2F, PPP1R9B, PPP2R5C, PRKAA1, PRKAR1A, PTAR1, PTK2B, PTPN1, PYCARD, QKI, R3HDML, RAB1B, RAB21, RALGPS1, REL, RELN, RNF13, ROBO2, SCRIB, SFRP1, SGK3, SGSM2, SHC1, SIN3B, SKP1, SLC19A1, SLC1A6, SLC22A12, SLC25A1, SLC39A6, SMAD3, SMAD4, SMAD5, SNW1, SNX6, SRC, ST6GAL2, STXBP6, SUN2, TECTA, TGFB2, TLE4, TLR4, TNPO1, TNPO2, TRIP12, TRIP13, TRPV5, TSC1, VAV3, VPS4B, WFS1, WNT11, WNT2B, WWP2, XAB2, YY1, ZC3H7B, ZMYND8, ZNRF2, ZRANB3
